Paper: PMC5652723
Source: Rummagene, which extracts columns of genes from supplementary tables. Genes are given as human symbols even where the study used another organism, and not in the table's order.

Column: oncotarget-08-76498-s003.xlsx-co-factor_all_chIP-Unnamed_3
Caption: a probabilistic model, TIP [76], to determine target genes for each ChIP-seq experiment (see **Supplementary Table 2**)
Genes (263): SHOX2 ZIC2 NR5A2 CPEB1 TEAD3 SOX2 NR0B1 FOXJ2 LHX4 GATA3 SOX21 IRF9 ALX3 SP3 INSM1 IRX2 JUN ERG IRF4 SOX13 NR4A2 BRCA1 E2F6 DLX5 RREB1 IRF2 SRF RUNX1 RARG FOXL1 NRF1 CDX2 FOXD2 KLF8 STAT4 ETV4 FOXF1 SP1 MEF2A ZFHX3 RUNX2 STAT1 RARA RARB GATA4 HSF2 GSX2 FOXP2 DLX3 DLX6 VSX1 SMAD1 MYOG CEBPB RELB ERF FOXO3 ETV7 PITX3 FOXC2 BATF MEF2C IRF7 ATF6 ISX FOXA1 FOXH1 NRL REL KLF12 LEF1 LHX3 HNF1A MEF2D AIRE SOX4 PDX1 RFX2 PAX5 NEUROG2 DBP RFX5 NR4A1 MSX1 DPRX EOMES FOXJ3 HIC2 TBX15 NR1I3 KLF1 HES1 FOXG1 ESR1 FOXC1 PRRX1 NR6A1 MAFG ISL2 PPARA HBP1 ARNT MEF2B MNX1 PAX4 CTCFL ELF3 LHX2 NFAT5 NFKB1 REST ETV3 TBX5 RXRB FOXO6 OTX1 MYF6 KLF14 HIC1 EHF CXXC1 ALX4 ZIC1 STAT2 MAFB SOX10 MTF1 NR4A3 HLF NR3C1 SOX5 FOXA2 IRF3 ETV5 SMAD2 SPIB STAT3 TGIF1 GBX1 NR1I2 GLIS3 E2F3 KLF3 MYB GATA6 NR2F6 DMBX1 RAX2 SMAD3 FOXB1 NFE2 ETV2 VDR GLI2 MAF MEIS3 MNT ESRRG GLI3 ELF5 FOXM1 PAX2 FOSL2 E2F1 RAX IRX3 FOXO4 CEBPG SRY ETV6 RFX4 FOXO1 PRDM1 SP2 NANOG MSX2 BPTF MEOX2 ESX1 BACH1 HESX1 STAT6 FOXI1 SOX9 RORC ZBTB6 TBP EVX2 ESRRB ATF2 TEF SOX18 IRF8 ELK4 FIGLA OVOL1 FOS ATF1 FLI1 NR2C2 HMGA1 CEBPD FUBP1 ZIC3 ZEB1 ATOH1 NR2E1 EGR3 CTCF FOXF2 CENPB IKZF1 SOX15 PAX7 NFIA JUND FOXA3 THAP1 RFX3 ETS2 GRHL1 DUXA JUNB IRF1 TAL1 ZFX GSX1 FOXK1 ARX TEAD4 PROX1 ATF3 ESR2 FEV WT1 ELF1 CDX1 GLI1 KLF6 ELK1 DRGX FOXP3 MAFF DDIT3 TLX1 SMAD4 NR2E3 GATA2 FOSB GATA1 EPAS1 FOSL1 CEBPA HSF1 MAZ NR3C2 ETS1 RBPJ FOXD3 TBX21 SHOX LBX2 HAND1
